Source: Rummagene, which extracts columns of genes from supplementary tables. Genes are given as human symbols even where the study used another organism, and not in the table's order.

Genes (6): A4GALT, AKT1, FAS, GAPDH, PCK2, SLC2A2
Column: ijms-26-04870.nxml-Table_1-Gene

Paper: PMC12112329
